Paper: PMC8477535 (part 25 of 25)
Gene lists read by software from the paper's tables and supplementary files (Rummagene). Names were converted to human gene symbols, whatever the organism studied; row order is not kept.

Column: 12943_2021_1419_MOESM15_ESM.xls-C16_DC-2-Unnamed_0; 12943_2021_1419_MOESM15_ESM.xls-C16_DC-2-Gene
Caption: the type-1-associated chemokines CXCL9 and CXCL10 in myeloid cells, fibroblasts and endothelial cells (Tables S**14**)  Additional file 15: Table S14
Genes (173): ACTB, ALDH2, AOC1, ATP5F1E, ATP5MC3, ATP5MK, BHLHE40, BRD2, C1QA, C1QB, C1QC, CALHM6, CALM2, CAPG, CARD16, CCL13, CCL17, CCL22, CD200, CD300C, CD44, CD55, CD59, CD83, CD9, CDKN1B, CLEC10A, CLIC1, COX17, COX5A, COX5B, COX8A, CRIP1, CRIP2, CSRNP1, CSTB, CTSH, CXCL13, CXCL9, CXCR4, DBI, DDT, DDX3X, DDX5, DNAJA1, DNAJB1, DUSP1, DYNLL1, EDF1, EMP1, ETHE1, FAU, FOS, FTH1, FYB1, G0S2, GBP1, GBP2, GBP4, GBP5, GNG5, GPR171, GPR183, HINT1, HSP90AA1, HSP90AB1, HSPA1A, HSPA1B, HSPB1, IFNGR1, IRF1, JPT1, JUN, JUNB, KRT14, KRT16, KRT5, KRT6A, KRTDAP, LAMP3, LAP3, LGALS1, LGALS2, LGALS3, LGALS7B, LY6D, LY6E, LYZ, MAP3K13, MAP3K8, MICOS10, MIF, MRPL41, MRPL52, MT-ATP8, MT-CO2, MT-ND1, MT-ND5, MT-ND6, MT1M, MT1X, MYDGF, MYL12A, NDUFB7, NME2, NPM1, NR4A2, OST4, PABPC1, PARP14, PDIA3, PFN1, PLAAT3, PNRC1, POMP, PPDPF, PPY, PTPN1, RAMP1, RBX1, RGS1, RGS10, RNASE6, RNF115, RNF213, RNH1, ROMO1, RPL13, RPL36, RPL38, RPL39, RPL8, RPS2, RPS28, RPS29, S100A10, S100A11, S100A2, S100A4, S100A6, S100A7, S100A8, S100A9, S100B, SERF2, SERPINB4, SFN, SLC27A3, SLC7A11, SMC4, SPIB, SPRR2E, SQSTM1, TACSTD2, TAGLN2, TAOK3, TBCB, TCEA3, TMEM176A, TMSB10, TNFAIP2, TNFAIP3, TRMT112, TXN, UBC, UBD, UCP2, UQCR11, UVRAG, YPEL5, ZEB2, ZFP36, ZFP36L1

Column: 12943_2021_1419_MOESM15_ESM.xls-C17_BC-Unnamed_0; 12943_2021_1419_MOESM15_ESM.xls-C17_BC-Gene
Caption: the type-1-associated chemokines CXCL9 and CXCL10 in myeloid cells, fibroblasts and endothelial cells (Tables S**14**)  Additional file 15: Table S14
Genes (67): ACTB, AIF1, ANXA1, ANXA2, C1QC, CD37, CD52, CD63, CD79A, CLEC4A, CLEC7A, CLIC2, COX6B1, CPVL, CRIP1, CST3, CSTB, DNASE1L3, EEF1A1, EMP1, FCER1G, FPR1, GNAQ, GNG5, GRN, GSN, HLA-DRB1, IFITM3, KRT16, KRTCAP2, LGALS1, LGALS3, LMNA, LPAR6, LYZ, MS4A1, MS4A6A, MT-CO2, MYL6, PCBP1, PLBD2, PPT1, RGS10, RNASE6, RPL13, RPL18A, RPL30, RPLP1, RPS12, RPS15A, RPS18, RPS27, RPS29, S100A10, S100A11, S100A4, S100A6, S100A7, S100A8, S100A9, S100B, SLAMF8, SPI1, TMSB10, TXN, TYROBP, VIM

Column: 12943_2021_1419_MOESM15_ESM.xls-C18_MFB-Unnamed_0; 12943_2021_1419_MOESM15_ESM.xls-C18_MFB-Gene
Caption: the type-1-associated chemokines CXCL9 and CXCL10 in myeloid cells, fibroblasts and endothelial cells (Tables S**14**)  Additional file 15: Table S14
Genes (180): ACTA1, ACTB, ACTC1, ACTR3, ADIRF, ANGPT2, ARHGAP29, ATP5F1E, ATP5MC1, ATP5MG, ATP5MJ, ATP5MK, B2M, BOLA3, C11orf98, CCDC124, CCL2, CD151, CFL1, CHCHD2, CIAO2B, COX17, COX20, COX5B, COX6A1, COX6B1, COX7A2, COX7B, COX8A, CRYAB, CXCL13, CXCL9, DEPP1, DYNLL1, EEF1A1, EIF1, EIF3F, ELOC, EMP3, FRZB, FSTL3, FTH1, GAPDH, GBP2, GBP4, GPATCH4, GSTP1, H1-0, HES1, HIGD1B, HLA-A, HSPA1A, HSPA5, HSPA8, HSPD1, HSPE1, IFITM2, IFITM3, IGFBP6, IGFBP7, JUNB, KRT14, KRT16, KRT6A, KRTDAP, LDHA, LGALS1, LY6D, MANF, MEF2C, MFGE8, MGP, MGST3, MICOS13, MIF, MRPL20, MRPL4, MRPL52, MT-ND3, MT1E, MT1M, MT1X, MTLN, MYL6, NDRG2, NDUFB2, NDUFB7, NDUFS5, NEDD8, NHP2, NME1, NME2, NNMT, OST4, PDCD5, PFDN2, PFN1, PHB1, PHLDA2, PHPT1, PLP2, PNRC1, POLR2F, POLR2L, PSMA7, PSMB3, PSMC3, PTK2, RABAC1, RAN, RGS16, RNASEH2C, RNF7, RNH1, ROMO1, RPL13, RPL22L1, RPL3, RPL30, RPL35, RPL36, RPLP0, RPLP1, RPLP2, RPS17, RPS2, RPS26, RPS28, RPS3A, RPS4X, S100A10, S100A11, S100A2, S100A6, S100A7, S100A8, S100A9, SEC61B, SEC61G, SERF2, SERPINB4, SERPING1, SF3B5, SH3BGRL3, SLC25A4, SLFN5, SNRPF, SNRPG, SOX4, SPARC, SPCS2, SQSTM1, SRSF5, SSR3, TAGLN, TCF4, THBS1, TIMM8B, TMA7, TMED2, TMEM258, TOMM5, TPI1, TPM2, TUBA1B, TUBB, TUBB4B, TXN, TXNDC17, TXNIP, UBA2, UBD, UBL5, UQCR11, UQCRH, UQCRQ, VIM, YIF1A, ZFP36L1, ZNF593

Column: 12943_2021_1419_MOESM15_ESM.xls-C19_KC-4-Unnamed_0; 12943_2021_1419_MOESM15_ESM.xls-C19_KC-4-Gene
Caption: the type-1-associated chemokines CXCL9 and CXCL10 in myeloid cells, fibroblasts and endothelial cells (Tables S**14**)  Additional file 15: Table S14
Genes (291): ABRACL, ACTB, AHSA1, ALDH2, ALDOA, ANP32B, ANXA5, ANXA8, APOBEC3B, APRT, AQP3, ARPC1B, ATF3, ATOX1, ATP1B3, ATP5F1E, ATP5MC1, ATP5MC3, ATP5ME, ATP5MF, ATP5MK, ATP5PF, ATP6V0B, ATP6V0E1, AURKAIP1, BOLA3, BTG2, BTG3, CA2, CALM2, CBR3, CCL27, CCNB2, CCNL1, CD151, CDK4, CENPE, CENPF, CENPX, CFL1, CHCHD2, CIAO2B, CIB1, CITED2, COX14, COX5A, COX6A1, COX6B1, COX7A2, COX7B, COX8A, COXFA4, CRIP1, CRIP2, CSNK2B, CSTB, CTSC, DCTPP1, DDX5, DSG1, DSP, DSTN, EDF1, EEF1A1, EEF1G, EIF1AX, EIF2S2, EIF3F, EIF3L, EIF4B, EIF4EBP1, ELOB, EMP3, ENO1, ENY2, FABP7, FKBP1A, FTH1, FXYD5, GALE, GATM, GFUS, GNG5, GPI, GPNMB, GSTP1, H1-2, H3-3B, HINT1, HLA-A, HLA-C, HLA-E, HNRNPA2B1, HOPX, HOXA9, HSPB1, HSPBP1, HSPD1, HSPE1, IDH2, IFITM3, ISOC2, ITGA6, JUN, JUNB, KIF20A, KLK8, KRT1, KRT10, KRT14, KRT16, KRT17, KRT6A, KRT6B, KRT6C, KRTCAP2, LAMTOR2, LDHA, LMNA, LRRFIP2, LSM2, LSM4, LSM7, LSP1, LY6D, MAP1LC3B, MICOS10, MICOS13, MIF, MIS18BP1, MKI67, MRPL17, MRPL34, MRPL41, MRPL52, MRPS12, MRPS15, MRPS24, MRPS6, MT-CO2, MT-ND1, MT-ND4, MT-ND5, MT1E, MT1G, MT1H, MT1M, MT1X, MT2A, MTLN, MYDGF, MYL6, NAA38, NACA, NDUFAB1, NDUFB2, NDUFS5, NDUFS6, NDUFS8, NEDD8, NFKBIB, NFKBIZ, NHP2, NIBAN2, NME1, NME2, NMU, NOP10, NOP53, NUDT22, NUSAP1, OAT, PA2G4, PABPC1, PAM16, PARK7, PDZK1IP1, PERP, PFN1, PGAM1, PGLS, PMAIP1, PNRC1, POLD2, POLR2I, POLR2L, POMP, POP7, PPDPF, PPIB, PPIC, PPP1CC, PPP1R10, PPP1R15A, PRDX4, PSMB2, PTGES3, PTTG1, PYURF, RAD21, RAN, RNH1, ROMO1, RPL10A, RPL13, RPL13A, RPL21, RPL22L1, RPL27A, RPL3, RPL4, RPL6, RPL7, RPL9, RPS17, RPS18, RPS2, RPS20, RPS27, RPS29, RPS3A, RPS6, RPS6KA4, S100A10, S100A11, S100A2, S100A6, S100A7, S100A8, S100A9, SAT1, SCEL, SEC61B, SEC61G, SELENOW, SEPTIN10, SERF2, SERPINB1, SERPINB12, SERPINB7, SH3BGRL3, SLC25A5, SLC39A1, SLIRP, SMC4, SNRNP25, SNRPD2, SNRPE, SNRPG, SNU13, SPRR1B, SQSTM1, SSR4, SWI5, SYNE2, TAGLN2, TALDO1, TCF19, THBS2, TIMM13, TIMP1, TKT, TMA7, TMEM141, TMEM208, TMEM258, TMSB10, TMSB4X, TNC, TNFAIP3, TOMM22, TOMM5, TPI1, TPPP3, TRIR, TSPO, TUBB2A, TXN, TXNDC17, UBA2, UBE3A, UBL5, UQCC2, UQCR10, UQCR11, UQCRFS1, UQCRQ, VDAC1, YARS1, ZFP36, ZFP36L1

Column: 12943_2021_1419_MOESM15_ESM.xls-C20_TC-8-Unnamed_0; 12943_2021_1419_MOESM15_ESM.xls-C20_TC-8-Gene
Caption: the type-1-associated chemokines CXCL9 and CXCL10 in myeloid cells, fibroblasts and endothelial cells (Tables S**14**)  Additional file 15: Table S14
Genes (401): A1BG, ADGRG1, AEBP1, AGTRAP, AIF1L, AK1, ALOX5AP, ANAPC11, ANKRD28, ANXA1, ANXA2, ANXA4, ANXA5, AOPEP, APCDD1, APOD, APOE, ARF3, ARHGDIB, ARHGEF40, ARL2, ARL3, ARMC9, ASAH1, ASPH, ATOX1, ATP5MK, ATP6V0B, ATP6V1B2, B2M, BACE2, BAIAP2, BAIAP2L2, BCAN, BEX3, BIRC7, BLVRB, BSG, BST1, CA14, CALD1, CALU, CAPG, CAPN3, CARD19, CAV1, CAVIN1, CAVIN3, CBR1, CCDC107, CCDC80, CCL18, CCND1, CCR7, CD151, CD247, CD276, CD37, CD3D, CD3E, CD3G, CD48, CD52, CD59, CD63, CD81, CD9, CD99, CDC42EP3, CDH3, CDKN1C, CEP15, CEP72, CHCHD6, CISD1, CLEC12B, CLIC4, CNN3, COL6A2, COMT, CORO1A, COX6A1, CPEB2, CPQ, CRABP1, CRIP2, CRYAB, CSPG4, CST3, CSTB, CTNNA1, CTNNAL1, CTNND1, CTSA, CTSB, CTSD, CTSK, CTSZ, CTTN, CUEDC2, CXCL10, CYB561A3, CYB5R3, CYSTM1, CYTIP, DAD1, DBI, DCT, DENND2B, DNAI3, DNAJC1, DST, DSTN, DYNLL1, ECM1, EDNRB, EEF1A1, EID1, EIF4EBP1, EIF4EBP3, EMP1, EMP3, EPHX1, ESRP1, EVA1A, FABP5, FADS1, FAM114A1, FAM167B, FAM177A1, FARP2, FCGRT, FCRLA, FEZ1, FIGN, FKBP2, FN1, FRZB, FTL, FXYD3, FYB1, GAPDHS, GGH, GIMAP4, GIMAP7, GLMP, GMPR, GNA12, GNAI1, GNAL, GNG11, GNG5, GPM6B, GPNMB, GPR143, GRN, GSN, GSTM3, GSTO1, GSTP1, GTF2F2, H2AJ, HACL2, HLA-A, HLA-B, HLA-C, HLA-DPA1, HLA-DRA, HLA-DRB1, HLA-F, HPGD, HSP90B1, HSPB2, HSPG2, IFI27, IFITM1, IFITM3, IGFBP7, IL32, IL34, INPP4B, IRS2, ISG15, ISG20, KIAA1549L, KIR2DL3, KIT, KRT14, KRT5, KRT6B, KRTCAP2, L1CAM, LAMP2, LAMTOR5, LAPTM4A, LAPTM5, LAT, LGALS1, LGALS3, LGALS3BP, LGALS7B, LIMA1, LIMD2, LMNA, LTB, LY6D, LY6E, LZTS1, MC1R, MCOLN3, MFSD12, MGST3, MIA, MICOS13, MIF, MITF, MLANA, MLEC, MLPH, MOK, MORF4L2, MSC, MT1F, MT1G, MT1M, MT2A, MX1, MX2, MYADM, MYL6, MYO10, MYO1C, MYO5A, NANS, NAV1, NDUFB2, NINJ2, NME2, NPC2, NSG1, OCA2, OSBPL1A, OSTM1, P4HA2, PAG1, PARVA, PASK, PAX3, PCBP1, PCSK2, PEBP1, PFN1, PFN2, PHLDA1, PHPT1, PIM2, PIR, PLEKHA5, PLOD3, PLP1, PLP2, PLPP1, PLS3, PLTP, PLXNC1, PMEL, PMP22, POLR2I, POLR2L, PPDPF, PPIC, PRELP, PSAP, PSMB4, PTMA, PTPRC, PTPRCAP, PTPRM, QPCT, RAB32, RAB38, RAB7A, RABAC1, RAC2, RDX, RETSAT, REXO2, RPL13, RPL18A, RPL26, RPL30, RPL32, RPL34, RPL8, RPS14, RPS15A, RPS2, RPS24, RPS27, RPS27L, RPS29, RPS3A, RPS4X, RPS6KA2, RTL8B, RTL8C, RTN4, S100A10, S100A11, S100A13, S100A6, S100A7, S100A8, S100A9, S100B, SAMD9, SCARB2, SCD, SDC3, SDCBP, SEC61B, SELENOM, SELENOW, SEMA3C, SEPTIN1, SEPTIN6, SERF2, SERPINB4, SGCD, SGK1, SLC1A4, SLC24A5, SLC25A4, SLC2A3, SLC45A2, SMIM29, SMPD1, SMPDL3A, SNCA, SOAT1, SORT1, SOX10, SOX5, SPARC, SPTBN1, SPTSSA, SRGAP1, SRGN, ST3GAL4, STOM, STX7, SYNGR1, TBC1D16, TCEAL9, TEAD1, TECR, TFAP2A, TFAP2B, TIMP2, TLE1, TMED10, TMEM120A, TMEM141, TMEM147, TMEM184B, TMEM220, TMSB4X, TNS3, TPP1, TPPP3, TRIM22, TRIM63, TRPM1, TRPM4, TRPV2, TSPAN4, TSPO, TTC3, TTYH2, TUBB2A, TUBB2B, TUBB3, TXN, TYMP, TYR, TYRP1, UBD, UQCC2, UQCRQ, VAMP3, VAMP5, VAT1, VDAC1, VEPH1, VIM, WARS1, WDR13, WLS, YBX3, ZEB2, ZNF703

Column: 12943_2021_1419_MOESM15_ESM.xls-C21_other-Unnamed_0; 12943_2021_1419_MOESM15_ESM.xls-C21_other-Gene
Caption: the type-1-associated chemokines CXCL9 and CXCL10 in myeloid cells, fibroblasts and endothelial cells (Tables S**14**)  Additional file 15: Table S14
Genes (80): ACTB, APOC1, B2M, BIRC3, CCL19, CD74, CFD, COL12A1, COL6A2, CTSH, CTSL, CTSS, CXCL9, EEF1A1, EFEMP1, ELOB, FSTL1, FTH1, GLUL, GPX3, HLA-A, HLA-B, HLA-DPB1, HLA-DRA, IFITM2, IFITM3, IGFBP3, IGFBP4, IGFBP7, IL33, LAP3, LDHA, LGALS1, LYZ, MAP1LC3A, MICOS10, MIF, MT-ND1, MT1E, MT1M, MT1X, MT2A, MYL6, NNMT, PFN1, PLA2G2A, POLR2L, PPIB, PTGDS, PTX3, RABAC1, ROMO1, RPL13A, RPL30, RPL37, RPS14, RPS2, RPS27, RPS27A, RPS29, S100A10, S100A11, S100A4, S100A6, S100A8, SEC61B, SEC61G, SERF2, SRPX, STEAP1, STEAP4, TMEM163, TMSB4X, TNC, TNFSF10, TNXB, TPM1, UBD, VCAN, VIM

Column: 12943_2021_1419_MOESM15_ESM.xls-C22_PDC-Unnamed_0; 12943_2021_1419_MOESM15_ESM.xls-C22_PDC-Gene
Caption: the type-1-associated chemokines CXCL9 and CXCL10 in myeloid cells, fibroblasts and endothelial cells (Tables S**14**)  Additional file 15: Table S14
Genes (6): KRT14, KRT16, KRT6A, MT1X, S100A7, S100A8

Column: 12943_2021_1419_MOESM15_ESM.xls-C23_EC-2-Unnamed_0; 12943_2021_1419_MOESM15_ESM.xls-C23_EC-2-Gene
Caption: the type-1-associated chemokines CXCL9 and CXCL10 in myeloid cells, fibroblasts and endothelial cells (Tables S**14**)  Additional file 15: Table S14
Genes (57): A2M, ADIRF, ALDH1A1, ANGPT2, APLP2, APP, CCL2, CCL21, CCND1, CD34, CD74, COL4A2, COX5A, CRIP1, FABP4, FABP5, FN1, FTH1, HLA-A, IFITM2, IFITM3, IGFBP7, ITM2C, KRT14, LGALS9, LYVE1, MDK, MT-ND1, MT-ND3, MT1X, MT2A, PFN1, PGLS, PLAC9, PRCP, PRSS23, PTTG1IP, PYURF, RAI14, RBP1, RPLP1, RPS2, S100A7, S100A8, S100A9, SELENOW, SOX4, SPARC, SPTBN1, STMN1, TFF3, THBS1, THY1, TM4SF18, TXNIP, UBD, VIM

Column: 12943_2021_1419_MOESM15_ESM.xls-C24_TC-9-Unnamed_0; 12943_2021_1419_MOESM15_ESM.xls-C24_TC-9-Gene
Caption: the type-1-associated chemokines CXCL9 and CXCL10 in myeloid cells, fibroblasts and endothelial cells (Tables S**14**)  Additional file 15: Table S14
Genes (13): COX5A, CRIP1, CXCL13, EEF1A1, FTH1, IDH2, MT-CO2, MT2A, PFN1, PNRC1, RPS2, S100A8, S100A9

Column: 12943_2021_1419_MOESM3_ESM.xlsx-clustermarker-gene
Caption: We investigated three adult CTCL patients (MF309, MF311 and MF31**2**)  Additional file 3: Table S2
Genes (208): A2M, ACKR1, ACTA2, ADIRF, AIF1, APOD, APOE, AQP1, BANK1, BGN, BIRC3, C1QA, C1QB, C1QC, C1S, C1orf54, C3, CALD1, CAV1, CCDC80, CCL13, CCL14, CCL17, CCL18, CCL19, CCL2, CCL21, CCL22, CCL4, CCL4L2, CCL5, CCR7, CD1A, CD1C, CD37, CD69, CD7, CD74, CD79A, CD79B, CD83, CD8A, CENPF, CFD, CFH, CLDN5, CLEC3B, CLU, COL18A1, COL1A1, COL1A2, COL3A1, COL6A1, COL6A2, COL6A3, COL6A5, CORO1B, CPVL, CSF2, CTLA4, CTSW, CXCL10, CXCL12, CXCL13, CXCL14, CXCL9, CXCR4, DCN, DEPP1, DMKN, DNAJB1, DNASE1L3, DSP, EFEMP1, F13A1, FABP4, FBN1, FCER1A, FCN1, FOXP3, FSCN1, FTL, FYB1, GBP5, GIMAP4, GNG11, GNLY, GZMA, GZMB, GZMH, GZMK, H2AZ1, H4C3, HLA-DPA1, HLA-DPB1, HLA-DQA1, HLA-DQB1, HLA-DQB2, HLA-DRA, HLA-DRB1, HMGB2, IFI6, IFIT1, IFITM1, IFNG, IGFBP6, IGFL2, IL1B, IL2RA, IL7R, IRF7, IRF8, ISG15, ISG20, ITM2C, JCHAIN, JUNB, KRT1, KRT10, KRT14, KRT15, KRT16, KRT5, KRT6A, KRTDAP, LAMP3, LAT, LGALS7, LGALS7B, LILRA4, LTB, LUM, LYVE1, LYZ, MAL, MCM7, MFAP5, MGP, MMRN1, MS4A1, MX1, MX2, MYH11, MYL9, NHERF2, NKG7, NR4A2, NUSAP1, PASK, PBXIP1, PECAM1, PERP, PLA2G2A, PLAC8, PLD4, PLTP, PLVAP, POSTN, PPFIBP1, PRDX1, PRG4, PTGDS, PTHLH, RALGPS2, RAMP2, RAMP3, RASSF4, RERGL, RGS1, RGS5, RNASE1, S100A14, S100A2, S100A7, S100A8, S100A9, S100B, SAMD9, SELENOP, SFN, SLC2A3, SOD1, SPARC, SPARCL1, STMN1, TAGLN, TCL1A, TFF3, TFPI, TM4SF1, TMEM176A, TMEM176B, TNC, TNFRSF4, TOB1, TOP2A, TPM1, TPM2, TSC22D3, TUBA1B, TUBB, TXN, TYROBP, UBD, UBE2C, VWF, XCL1, XCL2
